Paper: PMC13355927
Gene lists read by software from the paper's tables and supplementary files (Rummagene). Names were converted to human gene symbols, whatever the organism studied; row order is not kept.

Column: ADVS-9999-e76329-s008.xlsx-all_TFs-KEGG_name; ADVS-13-e76329-s009.xlsx-all_TFs-KEGG_name
Genes (89): NFYB NDUFB6 ATF2 RORA OTP AEBP2 YBX1 MLX PRDM16 RAX TBX1 PRDM14 TBP MEIS2 PAX6 PRDM1 HAND2 NR4A2 CNBP RBPJ PAX2 SIM2 BNC1 E2F3 GATA1 PURA NFX1 NR2E3 NEUROD1 KAT8 HLF FOXO3 TP63 SSRP1 NKX6-1 ZC4H2 EP300 AHR GATA3 PTF1A TBX2 EBF1 CXXC1 SCRT1 MNX1 VSX2 MITF TCF7L2 TFCP2 IRF4 ARNT FOXA2 ATRX PRDM8 SREBF1 KAT7 GATAD1 NFYA ONECUT1 SNAPC4 LMX1A NR2E1 TBX3 TFAP4 KAT5 BCL11B HSF1 CNOT4 ETV1 ETS2 FLI1 LHX1 SRF NFYC CREB3 CIC DMRT2 OTX1 ZEB2 EGR1 MEF2A TWIST1 XBP1 TFDP1 SNAI2 PROX1 GABPA GFI1 PBX1
